Gene lists read by software from the paper's tables and supplementary files (Rummagene). Names were converted to human gene symbols, whatever the organism studied; row order is not kept.

Genes (5): CCL2, CXCL10, IL10, IL17A, IL6
Column: ijms-27-01463.nxml-Table_4-Unnamed_0

Paper: PMC12898413
